Source: Rummagene, which extracts columns of genes from supplementary tables. Genes are given as human symbols even where the study used another organism, and not in the table's order.

Genes (161): ABHD14B, ACO2, AMN, AMT, ANKK1, ANO10, APEH, ARIH2, ASCC3, ASTN2, ASXL3, ATL2, BANK1, BDNF, BPTF, BSN, BTBD18, C17orf58, C3orf62, CACNA2D2, CCDC134, CCDC181, CCDC71, CDH22, CDHR4, CELF4, CHADL, CIMIP7, CLP1, CNTN5, COQ10B, CSDC2, CSMD2, CTNND1, DAG1, DALRD3, DCC, DESI1, DRD2, EP300, ERC2, ESR1, ESRRG, ETNK1, EXD3, EYS, FAM120A, FAM120AOS, FBXL22, FBXO10, FIBP, FZD2, GMPPB, GRHPR, GRIK2, HERC1, HSF2BP, HSPE1, IHO1, IMPDH2, INKA1, INPP4B, IP6K1, ITGA5, ITIH4, KIAA1143, KIF15, KLHDC8B, KPNA2, L3MBTL2, LAMB2, LRFN5, MAML3, MAS1, MED19, MEI1, MMAB, MOB4, MST1, MUSTN1, NAA11, NCAM1, NDUFAF3, NEGR1, NICN1, NRXN1, NTM, OLFM4, OSBPL3, P4HTM, PADI6, PARD3B, PAX5, PCDH9, PCLO, PDXK, PHF2, PHF5A, PMM1, POLR1E, POLR3H, PRKAR2A, PTCH1, QARS1, QRICH1, RANGAP1, RBFOX1, RCC2, RHOA, RNF123, RPL29, RRP1B, RSRC1, SDK1, SELENOH, SEMA6D, SF3B1, SFMBT1, SGCZ, SIM1, SLC25A13, SLC25A20, SMYD3, SNRK, SNU13, SORCS3, SOX5, STIMATE, SUDS3, TAOK3, TCF4, TCTA, TEF, TENM2, TEX264, TMEM42, TMX2, TOB2, TRAF3, TRAIP, TTC12, UBA7, USP19, USP3, USP4, WDR6, XRCC6, YPEL4, ZBTB5, ZC3H7B, ZCCHC7, ZDHHC5, ZFHX3, ZKSCAN7, ZNF197, ZNF35, ZNF445, ZNF501, ZNF502, ZNF660, ZNF852
Column: 41588_2025_2396_MOESM4_ESM.xlsx-S2_Genome_wide_sig_genes-Supplementary_Table_2_Genome_wide_significant_genes_from_the_three_GWAS

Paper: PMC12695632
